Gene lists read by software from the paper's tables and supplementary files (Rummagene). Names were converted to human gene symbols, whatever the organism studied; row order is not kept.

Genes (26): JAK3 PTPRD PTPRT HGF MYOD1 MTOR ATM CDC73 KRAS INPPL1 RBM10 BRAF INHBA ERBB4 DNMT3B NOTCH4 IKZF1 TP53 RPTOR EGFR NOTCH2 NTRK3 NF1 KEAP1 STK11 SETD2
Column: fonc-12-989349.nxml--MSKCC_MPC_n_35; fonc-12-989349.pdf-5-Gene
Caption: the MSKCC_MPC group than in the MSKCC_non-MPC group (17.1% vs 3.6%, p = 0.003, **Table 4**)  A comparison of genomic alterations between MSKCC_MPC and MSKCC_non-MPC patientsTP53KRASNOTCH4EGFRKEAP1STK11RBM10CTNNB1SMAD4ERBB2ALK

Genes (26): ERBB2 CDKN2A EPHA3 STK11 TP53 EPHA5 MED12 BRAF ARID2 KEAP1 PIK3CA ATRX KRAS SMARCA4 EGFR NTRK3 PTPRT MET FAT1 TERT MGA PTPRD SETD2 RBM10 ATM NF1
Column: fonc-12-989349.nxml--Unnamed_2; fonc-12-989349.pdf-5-Gene_1

Genes (11): SMAD4 TP53 STK11 ALK KEAP1 EGFR CTNNB1 NOTCH4 KRAS RBM10 ERBB2
Column: fonc-12-989349.nxml--Gene; fonc-12-989349.pdf-6-Gene

Paper: PMC9706191
